Gene lists read by software from the paper's tables and supplementary files (Rummagene). Names were converted to human gene symbols, whatever the organism studied; row order is not kept.

Genes (5): CLIC1, C6orf47, PRB3, GPANK1, BAG6
Column: v1.xml-Table_1-Group

Paper: PMC3975078
